Gene lists read by software from the paper's tables and supplementary files (Rummagene). Names were converted to human gene symbols, whatever the organism studied; row order is not kept.

Genes (19): CXCL11, CXCL10, EHF, VEGFC, IFNE, SERPINB2, IL10, ITGAM, BLVRA, CSF1, GFPT2, E2F7, IL2RA, FCER2, CXCL6, SERPINE1, CCL8, CCL1, RAB3C
Column: keab467_supplementary_data.docx-3-Genes_in_data_set
Caption: from buffy coats (Welsh Blood Service, Cardiff, UK) using Ficoll-Hypaque purification as described in **Supplementary Data S1**  Click here for additional data file

Genes (8): MUC1, DCSTAMP, CXCL10, ACOD1, C1S, C1R, PPARGC1B, ITGAX
Column: keab467_supplementary_data.docx-4-Genes_in_data_set
Caption: from buffy coats (Welsh Blood Service, Cardiff, UK) using Ficoll-Hypaque purification as described in **Supplementary Data S1**  Click here for additional data file

Genes (5): NCF2, MMP9, PDK4, CISH, QPCT
Column: keab467_supplementary_data.docx-5-Genes_in_data_set
Caption: from buffy coats (Welsh Blood Service, Cardiff, UK) using Ficoll-Hypaque purification as described in **Supplementary Data S1**  Click here for additional data file

Genes (7): MFSD2A, ACADVL, LRP5, PPARGC1B, SLC25A20, PDK4, FBP1
Column: keab467_supplementary_data.docx-6-Genes_in_data_set
Caption: from buffy coats (Welsh Blood Service, Cardiff, UK) using Ficoll-Hypaque purification as described in **Supplementary Data S1**  Click here for additional data file

Paper: PMC8889292
